Paper: PMC12109050
Source: Rummagene, which extracts columns of genes from supplementary tables. Genes are given as human symbols even where the study used another organism, and not in the table's order.

Column: biomedicines-13-01021.nxml-Table_1-Gene_Name
Genes (10): CD274, CD80, GAPDH, IL10, IL12A, MMP2, MMP9, MRC1, PLIN2, VEGFA
